Paper: PMC12381143 (part 3 of 3)
Gene lists read by software from the paper's tables and supplementary files (Rummagene). Names were converted to human gene symbols, whatever the organism studied; row order is not kept.

Column: 41467_2025_63119_MOESM11_ESM.xlsx-Figure_6e-Unnamed_42
Genes (1093): STMN2, EFR3A, NDUFA3, APOO, MRPL21, CDK18, RGS20, MRPL24, WDR82, GJA1, RAB3C, RPS4X, SFXN1, FAF2, EIF3I, AFG1L, TBCA, ATP2B4, ARHGAP5, CDH10, SNRK, COX7B, SUCLA2, PRKAR2B, AKAP10, RANBP1, RFTN2, SLC16A7, SLC8A2, TRAPPC1, OTUD7A, KARS1, MAIP1, CLPB, PGD, MTCH2, RPS23, CNRIP1, CAMK2N1, LYSMD1, UBE2K, SH3GL1, IDH3B, WIPF2, NDUFA7, RPS2, PSMD7, CTTN, RPL26, CSNK1E, PPTC7, PFKP, HSD17B8, DCAKD, MPC2, GMDS, CSRP1, BCS1L, SNX3, DOCK3, VPS16, SLC8A1, RMC1, SPRED2, CORO1B, PITPNC1, PCDHGC3, CYB5R3, PDAP1, DDAH2, NDUFV3, SNX16, CSPG4, CACNA1E, STIM1, COQ3, SCN3B, HSP90B1, RPS12, GSPT1, ADISSP, DCLK1, CNOT12, KCNJ3, SCRN1, SNCB, SCYL2, TMEM132A, ASPHD2, TMCO1, TMOD1, GSS, MAP1S, UROS, TMEM132B, PPM1B, LRRC57, SEC24B, RPS3A, CKAP4, EPS15, ADAM23, KCNB1, USP8, RNMT, GTPBP1, PLEKHA5, RPN1, PTPRJ, HARS2, TSC22D3, CNDP2, PURA, CNTN3, PPP6R2, PCP4L1, ALDH5A1, LMNB1, PCSK2, RAB3B, VPS8, LMTK3, SESTD1, HAGH, DHRS7, HDHD3, SLC25A51, OSBPL10, CDH9, LIMD2, PIP4K2B, MRPL19, RAB3D, TRAPPC9, NDUFV2, HCN3, FBXO41, ABCB7, MRPS9, ACP6, VAT1, POLR2M, CLCN2, NRCAM, MYO6, KIF14, SYN3, PIK3R4, KBTBD11, LRPAP1, EVI5L, TNIK, HEATR5B, VCP, GABRA4, RPL7, RPS3, SPRED1, TTBK1, SUPV3L1, GDA, NMT1, SGTA, CAPZA1, PPA2, DPYSL5, RAPGEF4, MRPL38, VAPB, SEPTIN6, RPL9, EEA1, NEDD4, EPRS1, PCDHGB2, PACS1, TMEM237, ASAP1, GAP43, ARHGEF12, MRPS11, ACAT1, PDP1, NONO, SV2C, ARL6IP5, TTC7B, TMEM43, NEBL, SYNGR3, DGKQ, TPI1, SHISA9, RTN1, ELAVL1, GART, THNSL1, YBX1, VPS35L, PDE4A, NDUFS6, VGF, RPL24, COA7, TBCB, STRN4, MRPL41, ATPAF1, GRID1, FAM162A, PRR36, CAPN2, PITRM1, CRACDL, PTPRN, CDH2, CBARP, CADM1, CXADR, MECR, STX4, PDIA6, PCCB, RPL4, NCAM2, MTSS2, LAP3, NUMB, PRICKLE1, EDC4, CMPK1, TOMM5, FERMT2, GPSM1, ABHD10, RAB8A, GRM2, HIP1R, TWF1, TBCC, ABHD16A, NAXD, RPL23, SCAI, GAS7, ACSL3, AMPD3, ARRB1, NAXE, STAT3, RIC8A, ACOT13, COMMD1, TRAPPC5, TBC1D24, SDC4, IQSEC2, MDH1, PAK5, CSTF2, ATCAY, MANF, C1QC, LRRC40, LACTB, COMT, MTDH, PNP, TLN1, CDKN1B, CALB1, MOG, SURF1, STK32C, LRFN1, GPRC5B, DOCK10, KGD4, EIF3C, C1QBP, TIMM21, SLC25A33, LDHB, MFF, PAK1, CLIP3, STMN1, EIF2S2, SEPTIN5, TRNT1, SLC25A24, KIF21A, YARS2, STXBP6, RPLP2, PTPRE, CRYZ, ACTN4, PIP5K1A, RBMX, PKP4, MARCKS, CST3, SIRT3, MRPL49, TAPT1, ACYP2, MOB4, DAGLA, AK1, EEF1A1, MRTFB, RAB31, TUFM, EIF4B, DENND11, SLC2A1, RAB9A, GFER, H1-5, KSR2, EIF2A, SET, PAM, MAP6, HCLS1, MPST, MTHFD1, VPS13A, ADD1, ACSL5, LAMP5, CORO1C, FAAH, IGBP1, MRPL27, TMSB10, MRPL9, MPC1, PSMC5, JPH3, TIMM17B, HYOU1, CCNY, ERC1, NCSTN, FKBP4, PDLIM5, PDE1B, MRPS14, HNRNPA3, CISD1, DTD1, PTGR3, ATP5PO, FABP5, VBP1, DIAPH2, RPS15, ABCB10, SLC25A32, ITSN1, BMERB1, PARK7, PTMA, BIRC6, NOVA2, CSNK1G3, STAM, CCDC85A, PDZD11, TCP1, RPS19, DHRS7B, CCK, MMUT, SUCLG1, GPC4, PTEN, ACTA1, TARDBP, ILDR2, PTPRK, TXLNA, PREB, SEC22B, PPP1R21, RPS13, HEPACAM, PI4KA, MRPS23, NIPSNAP2, MAGI1, CRACD, GABRD, CNNM1, SHISA6, RAD23B, RASAL2, RGS12, RAB11FIP5, CRMP1, GANAB, AIFM1, FAM234B, UAP1L1, NRN1, TM9SF4, GATD3, MAPK3, COX6C, MRPL12, PTCD3, RPS6, LIN7A, TCEAL5, PHPT1, RACK1, MRPS6, ABLIM3, SNX13, NWD2, MCAT, MTRES1, PALM, PRMT8, PPP1R1B, RHOT2, DAG1, SNX27, SLC9A6, PGP, ATP5PF, PDIA3, RPL13, RASGRF2, RPL27, NAE1, RGS6, RPL12, FXR2, EIF4A1, HID1, CKB, RGS10, PSMC1, PRDX6, MRPL11, STRN, EVL, HPRT1, DNAJA3, PCP4, PREX1, TRMT10C, REEP2, DNM3, BAG5, DMD, MRPS28, EHBP1, NANS, PCSK1N, ATP5F1E, PTPRZ1, APPL2, APBA2, LSM6, CLPP, BORCS5, GRK6, CACNA1C, H2AX, ATOX1, CARS2, RPS8, PFDN6, CTNND1, TFAM, ANXA6, CALR, PYCR3, AGPAT4, RBSN, NDUFS4, AIFM3, TRAPPC13, IDH3G, NECAP1, MAP2K6, DNAJB4, EWSR1, GBE1, BPHL, SLC4A7, SPRYD7, SEPTIN3, ARHGAP33, UFC1, RAP1GAP, FAM120A, CHCHD3, CALB2, SPAG9, TLN2, PLCB3, ENAH, MRPL40, TXNDC12, ITPA, LGALSL, SMAP2, PIP4K2A, CAMK2G, ATP5F1A, SEC61B, SMAP1, WNK2, PLPPR4, ARMC10, GAPDH, KCNAB1, MYO5A, ECH1, NRBP2, UPF1, BCAR1, SLC9A7, FARP1, TRAPPC10, RPL18A, FSCN1, HNRNPD, RPS14, FLRT2, EIF3A, NDUFAF7, PABPC1, CAMSAP1, TOMM70, SEZ6L2, RPS28, TK2, GARS1, CKM, HSPD1, DHRS2, SGSM1, RDH13, LIN7C, KIF5A, EMD, TACC1, RPL10A, FAM120C, ACTN1, HSPA4L, PSMF1, ACYP1, TIMM22, DBNL, RMDN3, HMGCL, MPP2, RPL5, DPM1, OSBPL9, BAALC, GNG7, RAB22A, PTPRN2, PRKCSH, DNAJB1, SLC39A10, PSMA4, STRIP1, GSDMA, SSR4, HYCC2, RPS16, ITGB8, SLC7A5, RAB27A, PLXNB2, DDX1, PSMC2, FABP3, COXFA4, LMBRD2, C2CD2L, PGAM2, MAPK8, RO60, KIAA0513, RANGAP1, HTRA1, ASPNAT, MESD, AP2A1, NUCLEOLIN, TOM1, AP2S1, SERAC1, EIF3D, IGSF11, DGKE, BLVRB, THTPA, NEDD4L, VAPA, TMCC2, HSPA12B, AP3S2, KIAA1217, VDAC1, TIMCC, RPL27A, VPS37B, SLC30A1, KHSRP, HAPLN1, LONP1, NTNG2, NCCRP1, PCDHGB4, SFPQ, MT-ND4, USP14, MACROD1, THEM4, ZDHHC5, TXNRD2, SHMT2, CSPG5, LZIC, SLC1A3, GDAP1, HNRNPAB, PPP1R13B, HNMT, PRELID3A, DIRAS1, STX16, NFS1, SSBP1, NSD2, IER5, ITGB1, GPX1, SRCIN1, L2HGDH, MRPL13, P4HB, TEX264, PFKM, GABRB3, MCEE, SNX18, RNASE4, NRXN2, RPL23A, RPS20, LARS2, PADI2, RABGGTA, RASGRF1, MRPL3, AARS1, GRM3, IMMT, HTRA2, DNAJB6, FN3KRP, CNNM2, VTI1B, FDXR, PDXK, TTYH3, ATG7, PIK3C3, SCG3, CS, SEPTIN11, CHGA, NEGR1, TEX2, DCTN4, XPR1, CFAP100, AP3S1, NDRG2, TIAM2, FMNL2, RRAS2, DNAJC11, RDH14, SCG2, UFL1, GDE1, PRKAR1A, MRPL55, ABCB6, MBLAC2, CYBRD1, SLC17A6, CFL2, RAP1GAP2, RPLP0, WNK1, EEF1B2, MYDGF, SND1, ADCK1, RCN1, MLIP, GGA1, CEP170, OAT, SLC12A5, SVIP, CNN3, TSFM, LIMCH1, C2CD4C, HERC1, SLC2A3, TENM1, VIM, CCDC88A, RPL18, FAHD2A, MAT2B, SCN1B, PSMD8, SYT1, RTRAF, PTPN1, CACNA2D1, SLC25A25, LPGAT1, CNPY3, CAMK2D, SYT13, AFDN, AGL, TAOK2, DLG1, QNG1, MCTS1, ARHGEF7, NDUFAB1, RPS27, CHMP3, CHID1, CELF2, DGKH, CLTB, HSCB, PLPP3, PALS2, GNG5, PAK2, HNRNPU, OXCT1, MRPL14, FLNB, EPB41L1, MRAS, MAP7, AKAP1, MRPL1, PKP1, PALM2AKAP2, MPP1, SERPINB9, CEP164, HRAS, ATP13A1, PHYHIPL, SULT4A1, GRIK2, RPS11, PDE8B, RMDN1, PITPNM2, RHOT1, OPLAH, CACNG3, TOMM20, TMPO, DPP10, LRRTM1, LRFN2, LSM12, TPM4, HSP90AB1, CETN2, DNAJC3, SLC30A3, GNG2, EGLN1, RPS26, RPS18, ELMOD1, VARS1, KTN1, MICOS13, LETM1, COASY, HNRNPK, SRM, RPL30, GPR158, MTIF2, UNC80, CPNE2, ABLIM2, ATP2B2, MAP7D1, DGKI, SLC9A1, PRUNE1, AHCYL1, PPM1L, TPP2, SYT5, PACSIN2, COX20, ZFYVE19, CCDC92, LGI1, EIF3E, SH3KBP1, ARPIN, IQSEC1, PSMB6, MRPS27, HCFC1, H1-3, ERP44, FAM177A1, DDAH1, FXYD1, PCCA, NDUFAF1, NLN, MARCKSL1, PDIA4, SLC4A8, DOCK11, ATIC, MTFR1L, UBASH3B, COA3, FNBP1L, PPP1R1A, TBCD, RMND1, BCAP31, CDC42EP4, SYNCRIP, ALDOA, RPSA, BNIP1, SORBS2, MTARC2, VDAC2, AGAP2, KATNAL1, MRPS26, ASS1, GRHPR, HMGB1, HECW2, DRG1, KIF3A, TSG101, MAP2K7, PRKAR1B, FKBP3, PLEC, MRPS2, ANK3, RB1CC1, ADCY2, CDH13, FKBP2, PRDX1, STX1B, SYNPO, SERBP1, FN3K, SORBS1, ADCYAP1R1, NPLOC4, RYR2, TRAPPC14, SEMA4B, DLST, FABP7, CSK, PVALB, S100A14, FSD1, SGTB, COPZ1, SYNE1, PA2G4, H1-4, VWA5A, FAU, SEPTIN2, DNM1L, FLG2, ASAP2, CDC42BPB, SORCS2, MRPL2, AK2, PRKACB, SLC6A1, VCAM1, IARS2, H4C1, DNAJB14, CAPRIN1, STX6, TMEM121B, RPL21, BLVRA, ISOC1, CEND1, SVIL, PPP1R16B, SLC2A13, RTCB, PRDX2, DPYSL4, VARS2, ABCG2, RGS7BP, SPRYD4, TXNDC17, PGRMC1, DPYS, LAMTOR5, RPS21, RGS17, ACADSB, TJP1, RPL3, RPL11, HSPA2, SRP14, TACO1, RPL15, FAHD1, OGDHL, ATP2B3, ZBTB4, TMEM35A, KHDRBS1, MPDZ, RPL35A, GLRX, ACAT2, RAB23, CAPZB, RPS5, AJM1, PURB, SYT7, CTNNA1, MRPL16, POR, TGM1, UGGT1, PAICS, RPL28, SNX15, SLC25A23, GGT7, MRPL22, ADGRG1, CHRM1, WARS2, ERLIN2, RPL32, HNRNPA2B1, ITGAV, PGRMC2, UCHL1, RGS7, FLOT1, ROBO2, SLC39A6, APOE, ACOT1, KCNA2, CARS1, NAGK, NDUFB2, NHSL2, FAIM2, ABCD3, ARK2N, LYRM4, SLC25A20, PLXNA2, APBA1, TKFC, PSMD4, FUS, SRPRA, ATL2, BAG3, ALDH1L2, ADD2, HSDL1, CRKL, AFG3L2, LPP, ATP5IF1, ANXA5, CACNB4, RARS2, WWOX, MRPS5, DTYMK, MLF2, EMC1, CBR1, NRXN1, AQP4, RPL29, TIMM44, GPRIN1, CANX, DLG3, KCND3, PPIB, PTPRD, GCDH, DNAJB11, LRSAM1, CBR3, ZPR1, RDH11, SLC4A10, NCK1, SH3GLB2, RPL22, ATE1, RPS10, PACS2, OXR1, PDE10A, MAP3K10, ARSB, PCDH19, DGUOK, STX8, PGS1, KATNAL2, PLCXD3, PRDX5, ZYX, NPM1, NDUFAF5, SNAP23, EPB41L2, SV2A, ARMC1, PLS3, NCAM1, RPS7, TMA7, ACTB, HIBCH, RPL19, RAB24, PTPRA, LRBA, CCDC127, SPHKAP, NRAS, WASF3, MT-ATP8, GLOD4, EMC7, MOGS, FAM171B, VPS26A
